Paper: PMC8446408 (part 1 of 2)
Source: Rummagene, which extracts columns of genes from supplementary tables. Genes are given as human symbols even where the study used another organism, and not in the table's order.

Column: CAM4-10-6428-s002.xlsx-JQ1-Gene_symbol
Caption: genes that showed altered expression in the presence of drugs were summarized in Table **S1**  Table S1  Click here for additional data file
Genes (109): MTRES1, DTX3L, USP53, NAV2, CNNM4, ATF7IP, KLHL28, H2AC17, FAM220A, DUSP16, GPAM, GCNT3, BAAT, RSRP1, C9orf85, MYBL1, NR1H4, EREG, DCLRE1A, FBXO33, H2BC12, TOMM40L, MXD1, MKNK2, LIF, ADARB1, ZNF280A, STXBP1, DSC2, ZSWIM6, L3MBTL3, FLACC1, HEXIM1, CHCHD7, AURKA, CCR6, TCIM, VAMP1, CSRNP2, GTF2B, SPART, WDR47, PXDC1, ZNF701, KLHL14, ARSI, BTG1, KANK1, FRMD3, TOR1AIP2, GRAP, TRMT61B, KANSL1L, SERPINB9, TXNIP, ZNF43, PNPLA8, ART4, KLHL15, MYLIP, DHRS3, HNF1A, SLFN5, SLC17A2, BRD2, SLC16A6, DGKK, MISO1, STK17B, ZNF114, KRCC1, FAM53C, RPL7L1, TUFT1, ZNF385B, ARID5B, EPO, TRIM4, ZHX2, PCMTD1, ZBTB38, IRS1, VPS52, MYO10, CYP1A1, TNFSF10, ARRDC4, H2BC5, ZNF10, HCAR1, DNAJC6, DHRS2, AREG, MAB21L3, SESN3, ZNF441, ZNF280C, CACNB4, H2BC21, PALMD, PROX1, RCHY1, ZNF117, KCNJ10, ZNF654, TNS4, USP2, NAT1, ADAT2

Column: CAM4-10-6428-s002.xlsx-Actinomycin_D-Gene_symbol
Caption: genes that showed altered expression in the presence of drugs were summarized in Table **S1**  Table S1  Click here for additional data file
Genes (1570): PYM1, JADE2, ZBTB6, RNF138, ZC3HC1, SOX6, NFATC3, BIN3, TMEM177, NR5A2, ZNF711, HOXA1, KIF2A, BMPR1A, ZNF697, ZNF557, KSR1, IRF2, MTCL1, NRDE2, SLC61A1, AUTS2, DSTYK, CTTNBP2NL, TMEM186, SCAF8, ZBTB5, HJURP, ADNP, CLPX, MSX2, MGA, MIDEAS, TXNIP, DNAJB9, FERRY3, MED17, DENND1B, KLF3, MTF2, ZSCAN9, SRFBP1, DDIT3, IKZF5, SMC3, USP31, EED, ZNF226, INTS7, CDC37L1, DUSP16, UVRAG, RPGRIP1L, MPHOSPH10, KLHL15, CHD7, PHOSPHO2, APPBP2, SKI, CDK17, MORF4L2, EXOSC4, C18orf21, CAMSAP1, CCDC186, TAOK1, ERRFI1, DCP1B, TAF1B, TGS1, FUBP1, QTRT2, ATP6V0A2, SEPHS2, METTL25, SNX16, NIFK, PER2, SLAIN1, TRIM33, RAB23, CDK7, TNS3, PHF3, KLHL28, PPP1R3C, NHS, KCTD20, ATXN7, DNMBP, TAF5L, SMAD5, TENT4B, RBM39, SOCS4, MN1, TRIM13, BTRC, KANK1, RBAK, PPP1R15A, ZSCAN21, TNRC6A, ZBED8, CNST, SIAH2, RPP38, MSH6, TBPL1, HES1, MEPCE, RAP2B, KLF9, AP1G1, FJX1, OBI1, FRMD8, RNF139, ZNF746, TLE1, PEX14, UTP14A, BLCAP, TMEM60, E2F3, PATZ1, GPATCH1, CCDC12, ZNF394, CWC22, YRDC, VEGFA, EID3, RBM48, SCAND3, MID1, RERE, HIC2, RPL37A, ZNF318, ZFHX3, TRMT10C, ZKSCAN8, POM121C, FOXF2, DET1, TUSC1, ZFP36, KBTBD4, CDK12, HEXIM1, TRAF6, IRF9, SRPK2, GMEB1, BCL9L, BCL2L11, LDLR, USP3, PHLDA1, YTHDF2, ZNF644, BCLAF3, STAM, METTL18, TAF1A, BYSL, BTBD10, BHLHE40, WT1, TIPARP, JADE1, NOA1, PDCD7, EPB41L4A, DEDD2, TADA1, POLR1G, SH3RF1, BLOC1S3, PNRC1, BAG3, TANC1, NCOA2, GNA13, B3GNT5, ZNF473, TAF4, AHCTF1, USP36, KMT2E, HEXIM2, TMEM11, ABL2, FNIP1, RHOBTB1, GRAMD2B, ARHGEF3, RBM23, ZNF143, MAP3K9, UTP25, SRSF7, RBM22, TIMM29, STRN, YTHDF3, MAT2A, ZNRF3, GADD45B, MED13, C1orf116, LCORL, AMBRA1, AAR2, NFIL3, ZUP1, TNRC6C, NOAZFP, BRAP, PCBP2, CCNT1, KICS2, ADPRS, MTRFR, TIFA, CLP1, REPS1, INSIG1, ZNF7, HHEX, AXIN2, ANKRD50, ARID4B, BAZ1B, CTCF, TP53RK, NDEL1, SIPA1L2, SMAD3, ZNF70, N4BP1, CYREN, AFG2B, PALB2, ID2, CHST15, ZNRF1, TM4SF1, DCBLD1, DUSP10, MIS12, ARID2, ARHGAP12, SMYD4, GGNBP2, ZNF81, LRCH3, DENND4A, AFF4, PALS1, RTL6, ZNF777, MBD4, BIRC3, FBXL3, SLC38A2, ALCAM, ZC3H12C, IRF2BPL, STRN3, WAPL, CCDC59, USP53, LARP6, SEC24D, LARP4, ZCCHC14, TNFAIP1, PLAGL2, AKAP13, FOXO3, C21orf91, MIOS, MBLAC2, ST3GAL1, WIPF2, ZBTB10, CHIC2, INAVA, EIF5, THAP11, CHST3, CSRNP2, UBAP1, TIPIN, GTF2IRD1, PRCC, KCNK5, FANCF, PRICKLE2, NACC2, SYBU, KLF12, ENC1, ZNF574, KIF16B, IER5, RASA2, BRD1, RYBP, AFTPH, SETD1B, SFT2D3, RNF4, TSHZ1, IRS1, TUBD1, TNFAIP8, PPP1R12A, NOL4L, SIRT1, DIDO1, STAMBPL1, SERTAD1, TRAF4, KLHL9, PTEN, GSK3B, RGMB, RGS2, MTERF4, FRMD4B, ZNF609, RBSN, FNIP2, RAB30, KDM4B, PIK3C3, VANGL1, SOX2, RIN2, GEMIN4, SETD5, ETS2, RPS16, ZBTB1, CDC42EP3, ING1, RFWD3, MEX3C, RND3, SOS2, MBIP, LTV1, RNF169, TSPYL5, CSPP1, ZFP1, GZF1, ZEB1, ALKBH1, ETV6, GIN1, EMSY, SPEN, MED26, WDR5B, IRS2, ZBTB38, TOPORS, PLEKHM3, GJC1, GPATCH2L, TRIB1, DNAJB1, MRM3, ETV3, JSRP1, SPDL1, CCDC71L, NFKBIZ, SP4, HERPUD1, SOCS2, TP53INP1, MTMR3, ZNF260, KDM2A, ZNF407, ZNF92, NOL11, GTF3A, EIF2AK3, PPP1R15B, ZKSCAN5, LRCH1, PANK3, SKIL, RSRC2, CDKN2AIP, IST1, RNF113A, RPS6KC1, SH3BP4, CDKL5, POLR3A, ZNF189, EP300, TASOR, TOX3, CAMSAP2, TMEM267, PRMT9, MSANTD4, RNF43, LUC7L, ZFTA, THAP10, WDFY2, RBM27, POLR1C, FRS2, LNX2, TNFRSF1A, ZNF224, CREBRF, NRG1, MAGI2, USP6NL, LPAR1, MSL1, TIGD1, MIEF1, FBXO28, PEX12, DDX50, TBX3, PNPLA8, MRPL50, RBM4B, IER3, ZKSCAN2, RIMOC1, SAP130, PRUNE1, SYNRG, HYLS1, PHF21A, ZBED4, BAG5, ZNF672, NAV2, PDE10A, GXYLT1, GPR39, TLNRD1, LSM11, TSC22D2, FZD5, PHC3, CEBPB, NUP153, PAPOLG, RMI1, THNSL1, ADORA2B, ANKRD17, KLHL11, ZXDB, KAT6A, SAC3D1, HIVEP1, RASEF, GEM, BDNF, MOB3A, LRP6, ZBTB24, TFAP2A, ZFY, MARK3, FHIP2A, AKAP10, ALS2, COP1, USP42, CDH10, CDYL, ZNF14, PWWP2A, NAT1, TRIM4, ARID1A, ZNF174, GNE, VAPA, SESN2, RREB1, ZNF766, SCAPER, C17orf100, ZNF770, ZNF592, PSME4, ZNF451, UTP3, PHAX, SPRY4, GADD45A, ZNF200, ARF6, TYW2, COG3, CMTR2, PRR3, ROR1, ABCC3, SPATA2, RPRD2, TNFSF15, XPO1, SRXN1, GTF3C4, IDNK, CDC5L, ZNF274, DLG1, PIAS1, PROSER2, DUSP1, REV3L, KIF18A, ABHD17B, VCF1, TAF5, PELI2, KAT6B, CDKN1B, YOD1, ZNF24, ZNF529, DHX57, CREBBP, E2F6, ZNF805, TRIM47, PLCL2, KRCC1, ZBTB21, MORC3, RSPRY1, ZNF45, ZSCAN32, RASAL2, ZBED3, LONRF1, JUNB, ZNF331, FBXO11, RFX7, BACH1, ZNF121, CRTC3, AMOTL2, TAF1D, NHSL1, FAM110C, MAD2L1BP, CSNK1A1, TSKU, ZFAND5, SNRK, MCL1, LPIN2, INTS6, HPS6, POP1, FBXO5, FBXO32, ZBTB9, JMJD1C, RNF217, REL, ZNF33B, STK35, ZBTB41, RNF168, PRR14L, PLK2, ATXN7L3B, DNAAF2, CCDC117, PHF20, PCGF1, URGCP, PRDM2, DUSP4, NIPBL, DNAJC14, GAS2L1, MBNL1, KIAA0232, DTWD1, CNOT2, ESCO1, MAML3, VPS37B, CREB1, TRPS1, PKDCC, GABPB1, TRIM38, RLIM, ZNF416, SLITRK6, BTG2, EPM2AIP1, GID4, ZBTB20, JRKL, GORAB, RNF38, ACBD3, HS3ST3B1, CREBZF, WDR26, SRSF6, USP38, CITED2, IFIT5, MRM2, KLF7, SOCS3, ZNF232, RNF103, MYLIP, ZNF281, CEBPD, ARK2N, ZFP36L1, MIDN, PARD6B, SGK1, BAG4, CLK4, MAP3K14, SOD2, UTP15, MDM2, ASF1A, RARB, TRIM68, FBXO38, SMURF1, PBDC1, KLF11, KAT7, C10orf88, PRDM4, ZHX2, BANP, HDIP1, USF3, VCPIP1, NFX1, DNAJB4, DORIP1, CDCA4, TACC2, ZNF84, KDM6A, TLK2, ZNF507, YTHDF1, PHF23, GDF15, NR3C2, ZNF101, JDP2, TXN, MACROH2A1, SASH1, TANK, WDCP, HAPSTR1, FBXO33, NKAPD1, TAF3, WDR74, PSMD12, ZNF765, SLC20A1, MRPS30, MCPH1, UFM1, SDE2, SIX5, HOXA5, LRPPRC, EID2, RAB11FIP3, FAM76A, NCOA5, CHD2, TADA2B, MRTFA, ELL2, ZNF823, BTG1, ZBTB43, RBM7, LATS1, NXT1, KNOP1, RHOB, PUM1, BRWD1, RRP8, NOB1, DDX20, RELCH, TCIM, RNF111, OSGIN2, RRP1B, ZNF227, PHLPP2, SLK, THAP5, ZNF780A, SCO2, ASXL2, NUP98, GTF2B, NSMCE4A, ASTE1, FILIP1, H3C6, SIRAL1, FEN1, SENP8, IRAK2, ARRDC3, DCP1A, PRP4K, SAP30, QSER1, KLF5, KANSL1, GSPT2, SEC24B, LEMD3, TASOR2, SRGAP1, WDR70, MYO10, CXCL8, KDM3A, PDP1, KCMF1, OTUD1, RRS1, ZBTB34, LATS2, MIMS1, KMT2D, CHD9, CDK13, DAPK1, OTUD7B, BCL6, ASB7, RPS24, HMGCR, ABL1, JMY, DBR1, KHNYN, GEMIN2, PDSS1, MCM9, SCAF4, ASB8, TRIM59, TRIM24, ZNF587, RCOR1, BET1L, CXXC5, CDC42EP4, DHX32, MAML1, ZNF827, FAM13A, FOXJ2, ZNF658, PIK3R4, ZNF764, JARID2, MED7, HNRNPD, ZNF703, DNAJC2, DNTTIP2, RP9, MSL2, EPC1, ZNF614, CBFA2T2, PIBF1, ZNF518B, UBC, S100A10, ZNF566, LIN28B, ZNF202, SNRPA1, CPEB2, MYC, ITPRIP, NFYA, HAS3, ZSCAN31, PTPRO, DUSP11, PDCD2L, DEPDC7, MTUS1, FLRT3, CEBPA, ABRAXAS2, ZNF623, CCDC97, RNF19A, TCF7L2, PRKRA, BBS12, ZMIZ1, ORC5, ZNF287, GOLGA5, RANBP2, HNRNPDL, FEM1C, CUL3, RSBN1, FOXC1, DDIT4L, SERPINB9, ID1, COA7, SRSF3, TLR1, ZSCAN26, EIF1, ALX1, ALKBH2, ZNF639, HOXA3, BRIX1, EXOSC3, PANK1, TBCC, NFE2L2, VEZF1, PMM2, ARIH1, ZBTB26, LARP4B, TIRAP, CHD6, ZNF239, PARS2, WBP1L, PEX13, CCNJ, KBTBD2, MAP4K3, FADD, NOP16, ZNF280C, MTERF1, GIGYF2, PDGFA, FERMT2, CBX4, TSC22D1, DDIT4, LEO1, UBTD2, MATCAP2, PRAG1, SYNJ2, ZNF678, BCOR, NR1H4, SMCR8, CPEB4, ZNF292, GPRIN3, CERT1, RIPK4, TMEM51, TOGARAM1, ATP5F1C, THUMPD1, LCMT2, GSPT1, RAB40C, ID3, FIGN, NSRP1, ZFYVE26, MAST4, NCK1, CEP350, ZNF654, PDE4D, IFIT2, HIF1AN, ZNF689, DYRK1A, SMAD6, CNKSR3, CEBPG, ZNF57, GATAD2B, DUSP6, USP47, MFHAS1, CBLB, ZNF721, PHC2, NPAT, FEM1B, RAPGEF2, PUM2, ZBTB3, AMD1, CRKL, TGFBRAP1, TNKS2, LMCD1, FOXK2, ZNF280B, FUT4, WDR89, MAGI3, FASTKD3, WDR82, ITPRIPL2, ZNF195, RAB39B, FAM220A, RNF146, AIMP2, MAFF, PTCH1, SOS1, MLLT10, ZNF503, SPRED2, BAMBI, RIMKLB, AKIRIN1, ZNF526, SRC, NUP62, INO80, SLFN5, POLR1B, TRAPPC13, MNT, SLF1, CSTF2T, SOCS5, NR2C2, CEP76, KMT5B, GEMIN5, TANC2, TDG, SCYL3, SIN3A, ICE1, SIK2, SP3, NEDD9, ZBTB11, SLC30A1, BDKRB2, RGCC, ZNF180, FOXA2, SP1, WDR20, DNAJC6, TEX10, SETD2, PDZD8, WDR37, SHLD1, RCL1, URB2, MAPK6, KBTBD7, CCSER2, FOS, SYNJ1, METTL13, ZFP3, YPEL2, ZC3H13, NR3C1, PARD3, ZNF791, GTF2E1, ZCCHC10, ZFP91, RSF1, BRAF, HAUS3, SPRY1, ORC4, FAN1, TTI2, AJUBA, PHLDB2, AKR1C1, PELI1, RIOX1, TRIM26, GAPVD1, FAM193A, SERTAD3, SNX5, EIF3B, PPP1R8, SETX, EIF4ENIF1, RAB20, SLC45A4, BICRAL, ZNF146, ZNF148, PPP1R3B, TMF1, CBLL1, ZCCHC2, WDR75, RFXAP, FST, HSD17B1, SWAP70, SIAH1, SPRED1, JMJD6, PRPF38B, NUAK1, SACK1D, CTDSP2, ARID5B, SRRD, FASTKD5, PLEKHA8, USP1, PLPP6, POGK, MYNN, ASXL1, DDX28, ATXN1, INTS12, RPP14, MKRN2, B3GNT2, RHOU, SMURF2, MAP3K4, DMXL2, DDX10, ADNP2, ZRANB1, ZFX, C8orf76, TOX2, DIXDC1, SPSB1, PPP1R3D, SLC25A44, PPRC1, CHERP, IP6K2, DUSP5, ELF3, KAT5, TRMT5, SLC19A2, CHAC1, RCHY1, GEMIN6, RIPK1, TRIM23, MRFAP1L1, BAZ1A, ATOSA, MITF, NAF1, KDM5B, ZNF436, KCTD10, CCN1, EIF1AD, ANKRD12, ISG20L2, APC, RAB9A, GPBP1, MXD1, RESF1, USP10, BLOC1S4, AGGF1, ZBED5, SAMTOR, PELO, ATXN1L, TET2, SHB, BEND3, IREB2, PDE4B, GAREM1, ZNFX1, CSNK1G1, FBXO45, ZNF565, TLE3, RASSF9, WTAP, TTF1, THRB, BRPF1, PLAA, ANXA1, ARRDC4, NANP, ZZZ3, PIERCE2, ZC3H4, PHF12, GTPBP2, TRIM32, KIF1B, EPC2, FRK, ZNF22, FICD, RBM15, ZNF3, WHAMM, KEAP1, AHR, UBR5, MROH1, CEP68, RBM12B, KCTD1, PPP4R3A, SH3PXD2B, MGST1, GARRE1, DAAM1, KANSL2, LIN37, KLF6, FAM117B, RUNDC1, ELF1, STK17A, PHF13, FRAT1, PLEKHA5, EHMT1, ZNF217, MAVS, PPFIBP2, C2orf69, LIPT1, UCHL1, OSBPL11, PRDM11, CCNG2, KDM7A, ARHGAP29, NCOA3, TMCC1, SHOC2, NR4A2, NCR3LG1, GPANK1, DHX8, USP37, PIM3, LHFPL2, INTS5, HELZ, ZFP36L2, NKRF, RNF34, TXLNG, RNF19B, NAA15, SOX4, FOXK1, TERF2, BCDIN3D, FOXJ3, C3orf38, SART3, BRD8, ZNF184, TBC1D30, ZNF776, PDK4, C2orf42, ADM, ZXDA, FOXP1, ZSWIM6, ELF2, UTP23, AKIRIN2, POLR3B, KDM5A, CCNT2, NAA30, BAZ2B, NUFIP1, DHX36, SSH2, VPS37C, SIX1, DR1, KCTD6, TNS4, TOB2, ESF1, CKAP2, ARID4A, MTF1, BBS10, TFAP2C, PLCXD2, INTS9, NET1, TGIF1, RBMXL1, CHD1, SOCS6, RAPH1, ZNF398, AVPI1, NAV1, ZRANB3, KIF21A, SYNPO2, ZNF267, MRTFB, PPARGC1A, XBP1, RIF1, HBP1, ZNF879, PRDM10, KLF4, PIP4P1, CXCL3, ZNF275, ACVR2A, CHD1L, SLC35G2, PRTG, FOXD1, BMP4, PNRC2, SH3RF2, EHF, PHACTR4, UQCC4, ID4, RIOK1, CHAMP1, TSLIG2, TRIM27, DISP1, LYSMD3, RAPGEF6, KMT2C, PRR15, ACTR8, BRD2, ZBTB33, FOXA1, FOXO1, BTBD7, TFIP11, NUP35, CSTF1, EXOC8, PCED1B, ZCCHC8, CUL1, RAB11FIP2, ZBED8L, WEE1, IER5L, BCAR3, RBM12, ZCCHC3, PCF11, ERN1, SPSB2, GCLC, UMPS, NR2F2, BCL10, PTRH2, ARHGAP24, NCOA6, GPX2, POP7, OXSM, COIL, FAM53C, NOL8, SIK1, TBC1D12, FASTKD2, ZNF140, ZNF830, MAP3K1, SMAD1, LINS1, ARHGAP42, POC5, PDE7B, TRIM16, PLCXD1, YAE1, CHSY1, MTFR2, RFC1, ZNF2, DYRK2, ZIC2, TP53BP2, FAM217B, RNASEL, SIK3, NRIP1, HMOX1, RHPN2, NRBF2, KLHDC7A, AURKA, TFB2M, KDM2B, SMOX, LPAR6, IMP3, CLK1, MIER3, C9orf152, SNIP1, HMGXB4, RBBP6, BLZF1, GTPBP4, DBF4, ARL4A, KIAA1217, ARMCX5, ZNHIT6, YTHDC1, KCNJ2, IFIT3, FBXO34, GATA3, MED13L, GRAMD1B, UBE2D3, ZFP64, TOB1, PPP1R10, HILPDA, ATF7IP, WAC, ZNF322, PDCD5, SUOX, LURAP1L, SPATA13, CWC25, LIAT1, NAPEPLD, THAP9, GART, ANKRD11, FBXO30, GCNT2, ZNF222, KBTBD6, FSAF1, TEFM, SERTAD2, NUFIP2, PDS5B, BAG2, GLIS2, PTHLH, LHX8, SMG8, HNRNPA1, PPP4R2, PROSER1, TENT5A, RIOK2, PHLPP1, JADE3, MEIS2, SPECC1L, FRAT2, HYCC2, FAM222B, TBK1, TRIM11, ARL4C, GIT2, RIC1, FOXN2, OSER1, FZD7, RANBP6, MAK16, SOX9, ADO, FZD2, BRD10, DKK1, EVA1C, PPM1D, RSBN1L, MTPAP, HSF2, ZNF12, PPP2R2A, FRMD4A, AMMECR1L, VAV3, IRF2BP2, ZNF605, HS3ST1, ZNF627, RPAP2, SLC25A36, ARHGEF28, EGLN1, FIGNL1, ANKRD49, NSMCE3, FBXL14, KATNA1, GRPEL2, PDIK1L, PDP2, FOXQ1, PRDM1, WDR43, ZNF567, IWS1, GNAS, NFXL1, PABIR1, KIN, HSPA14, CASP8AP2, MLLT3, EFNA1, PTGR3, SON, TOPBP1, EDRF1, NFKBIA, RND1, GMNN, ANKRD46, SETBP1, ZNF622, KLF10, TIGD2, ZNF112, GPATCH2, NCOA1, SNAP25, ARHGAP21, TLE4, SPTY2D1, EDN1, SETMAR, SMAD4, SOWAHC, IRF1, DPF2, RBM15B, RASSF10, STX3, CNOT4, NGDN, TUFT1, TRIP11, RBM33, RAI1, CXCL2, ASH1L, MAP3K8, FOXA3, ZCCHC7, PLEKHF2, PFKFB3, TRIB3, FOSL2, FLCN, LRIF1, LCOR, PLCH1, ZMYND8, G2E3, ERCC4, ZBTB2, RSRP1, PLEKHA6, SPRTN, RBM5, THUMPD3, IER2, PEAK1, FGD6, SGMS1, CDR2L, GATA6, SPRY2, RLF, CXCL1, KCNE4, LRATD2, HDAC4, GCC1, ERF, ZNF317, DNAJC27, SMAD7, SHROOM3, ADPRM, RIT1, SAMD4B, CEBPZ, NACA, JUND

Column: CAM4-10-6428-s002.xlsx-Camptothecin-Gene_symbol
Caption: genes that showed altered expression in the presence of drugs were summarized in Table **S1**  Table S1  Click here for additional data file
Genes (1098): BMX, MAD2L1BP, IRF1, MARK3, GRAMD1B, APOE, NAT1, FLRT3, SRBD1, TIA1, RPUSD2, GPHN, MAP2K4, APBB2, PIK3R4, PTPN3, LRCH4, NCOA6, ASPM, PUM1, UBE2B, SPC25, BCL10, TRIAP1, KLF4, COBLL1, CHST11, LGR5, SMG8, MID1IP1, H2BC17, HELZ, ATG5, WDFY3, TLK2, MTREX, CENPF, DLG1, IPO7, MTDH, CITED2, PAIP1, PHTF2, MEIS2, ASAP1, MBNL1, CEP57, ASXL2, NEK1, SAT1, DIDO1, ING2, HDAC4, LSM14A, CHCHD7, MDN1, SCAF11, TCF7L2, ETS2, ZBTB48, AKAP13, TCF12, HOXA11, ZNF419, PIK3CB, USP7, MARK4, TMCC1, ZNF12, ATXN2, PHF3, ZZEF1, HECTD4, TBC1D9, C1orf216, PITPNB, IL6, ZNF609, TSPYL2, CDYL, KIF15, EHBP1, H3C2, SETMAR, TAF4, NEK7, PPM1H, CRLF3, ATMIN, PYCR3, IER5, LHX6, LARP4B, SNX13, TAOK3, TNS1, USP47, RSL1D1, DYRK3, RNF139, PARN, SLC25A13, SH3GL2, PIBF1, TPD52, GCC1, PROC, LPCAT1, GAB2, PECR, JUN, STK3, CUBN, MAP3K5, YIPF6, ADSS2, DBR1, ATAD2, TNKS, FOSL1, SOCS1, SCO2, TYW1, MNAT1, ZBTB43, DHX16, COPS2, H2BC21, CLBA1, ITPKB, WWTR1, LIPT1, RNF44, MSH2, CNOT2, MTUS1, ZFHX3, PHLDA1, CNTRL, PGF, FBXW11, CDX4, EGFR, HMMR, HNRNPDL, NBEA, TACSTD2, BLCAP, BAZ1A, CBFB, SHOC2, LMNB1, RB1CC1, CERT1, ANKRD17, SS18, PAFAH1B1, SLC61A1, LAMA2, NUSAP1, MED27, UBAP1, SYT17, TMPO, HES1, CENPE, EPHA7, ABCF2, RREB1, CEP350, PIGV, WIPF1, NSD1, CACNA2D3, TPX2, TFB1M, RASA1, ACACA, RPS6KA5, TRMT61B, PIM2, ADGRA3, RPP38, SMC4, CDK14, CSNK2A1, SCARB1, PRR16, ABCE1, NCOR1, TNFRSF1A, FAM20B, WNK1, IFT81, BTG1, SOX4, MSRB1, SYNPO, ZNF22, PRIM2, CSPG4, MBD2, NPHS2, SFPQ, PPP3CA, CDS2, KDM5A, BARD1, PDE3A, FNBP1L, NUP85, RHOT1, POP7, TRAM2, ATP13A3, SYNE1, ARFGEF1, ENOX2, MTX2, FBXL2, ANKRD26, CLASP1, IBTK, RCBTB2, PSMD5, GNMT, USP34, PIAS2, SNX24, SETX, RBM8A, MED13L, IGFBP3, PICALM, FUT4, OSBPL10, PPIF, IFIT5, PDCD10, WASHC4, AKAP8, PIGL, STAG2, ZNF574, H1-0, DENND5A, TDRD3, CDC25C, TBC1D22A, NRBF2, VCPIP1, PCYOX1L, PPP6R3, RYK, ANKRD11, MSX2, C6orf120, SOWAHC, EREG, SDC4, IGF2BP3, RB1, GNA12, CLIP1, PPFIA1, GAS1, REEP1, BAZ2B, TRIM16, CUL3, ZNF580, DENND2D, ERG, RGS1, YTHDC2, TBC1D30, TASOR2, SAFB, UNC119B, TBL1XR1, BRD7, WDR59, FZD5, PDE8A, TFAM, USP8, FZD1, NDC80, ZNF343, THAP12, SIK2, CLN8, CDK8, MAVS, KPNA3, PTGER2, ABAT, PPP2R5E, GTSE1, REV3L, AHI1, RAB2A, EFR3A, TRIM44, PHF2, SEMA3C, AGAP1, TENT5C, CAB39, CDC73, PELI2, VPS33B, CCNA2, NFIB, EMG1, NEDD4, OFD1, KIF2A, GNAQ, MAD1L1, OPA1, MICAL3, EXT1, GTF3C1, GRB10, USP13, USP24, ROCK2, TPST1, SPDL1, RAD54L2, DCLRE1B, TIMM8A, GBX2, QKI, EPHA5, AFAP1, CLOCK, LIMCH1, RABGAP1, NASP, DENND1B, PHLDA2, UTP3, NPEPPS, CTDSPL, ATF7IP, CDC42EP2, TMEM223, CRYBG3, ANKS1A, RAD50, CUX1, CBLB, SVIL, NUFIP1, PHACTR2, CBFA2T2, PRKD3, PSD3, ADPRM, NR3C1, FOXK2, WDHD1, CHD9, GREB1, GJB3, AOC3, TMEM222, NCAPD3, POLR3B, HPCAL1, PHLPP1, TOPORS, HMOX1, AKT3, PUS7, C2CD5, PDS5B, KIF1B, PAWR, AUNIP, SIK1, SLCO3A1, CRTC3, SUZ12, NSUN5, ELOVL6, ARNT, FZD7, LPGAT1, MAN1A2, TRA2A, ZKSCAN1, LIF, GSK3B, ZNF230, TUBB2A, DUSP7, STAG1, BIRC3, CNOT1, MAP7, U2SURP, DIAPH2, ATP9A, SEC24B, TTC33, GPSM2, NFATC1, GLCE, CHST7, TAF7, SEMA4D, ASAP2, EPHA2, WDR48, RBM48, MRFAP1L1, MET, NCAPG, SLC7A11, ADO, UBAP2, ZNF3, ZNF813, SPART, CSGALNACT1, OSBPL8, SYNRG, SASH1, MCL1, HIPK2, ZNF7, UBE4B, TP53BP1, ZNF593, CASD1, PHF21A, ROR2, GADD45B, RABGAP1L, ATG12, GRIN2B, RPS6KA2, BRCA1, PDIA2, ATF3, CASP6, SEC23IP, RNF216, C2CD3, TUBGCP3, TRIM2, INPP5F, NXT1, BBX, MELK, TMEM168, THAP1, CAMSAP2, CCNH, RPS6KA3, EIF1, BUB1B, ZNF24, RAI14, LDLRAD4, VANGL1, PDGFC, CD58, YRDC, PIP4K2A, GMPS, AEN, SAP30, SKA1, DNAL4, UBE2Q1, ADAMTS2, AFF1, CPT1A, MCM9, HEG1, SHQ1, FYN, DNAH3, ELP4, SEMA4C, ZBTB20, DUSP6, HERC1, ITPR1, CUL5, PUDP, CLASP2, SIPA1L1, CREB3L2, OSBPL3, INPP5A, NRP1, ARMH3, WRN, FEM1C, PRKCZ, TPBG, ABI1, ZNF134, FDXR, ATR, NXN, CLEC16A, SAP18, MAP1B, BAZ1B, HOPX, ABTB2, SYNCRIP, PACSIN2, AZIN1, FUT8, PCNX1, KLC1, SLTM, IRF7, ATAD2B, THUMPD1, SH2D4A, CTIF, SMAD6, ARFGEF2, RAPGEF6, MAN2A1, MKLN1, SLC30A1, USP33, WDR26, GOLIM4, ORC2, GDF15, IL15, XRCC4, CPPED1, BRD2, PIK3C3, KIF11, SLC4A7, YEATS2, PID1, FASTKD5, SSBP2, GINS1, MYO10, DCUN1D4, TDRD7, DNAJB9, VPS13D, MAP2K5, ARHGAP17, DDX52, NCOA1, NUP98, TLK1, TACC3, GOLGA4, ZNF408, PKN2, CHD7, AMMECR1, RRBP1, SLC38A1, UBE3A, CTBP2, MBNL2, ZNF426, TRAK1, LHX2, ZEB1, RBPMS, LARP6, PI3, ARMCX5, KLHL21, NRF1, LMO1, SYNE2, ZNF304, ZNF277, SORBS2, EPHA3, TOPBP1, GRK5, PLEKHA5, TRIB1, LRRC14, FAT1, ASXL1, RBM19, ARL15, DLGAP5, DDX17, PABPN1, MYO1E, ZNF394, TRIM68, CHST15, TICAM1, DTL, KLF11, C11orf68, MECOM, ZC3H14, SCAPER, MARK1, BPTF, PLAA, PTGER4, CEP192, TTLL7, BAG5, ZMYND8, CAMSAP1, KDM4C, THAP10, DUSP14, PPP2R2A, TUBGCP5, SLC25A32, STK39, CCDC91, GULP1, H2AX, RNGTT, TEX2, POT1, WWP2, RBMS1, RBPJ, TOP2A, SMAD2, DMD, SIRT4, HOMER1, TCF20, GOLGB1, PTPRK, COG7, CFAP20, CDC27, TNFAIP6, WTAP, PCDH9, RBM39, MED14, WWC1, TACC2, MON2, ZGPAT, RASAL2, COX20, LTN1, FMR1, SIK3, MOAP1, RANBP9, ADM, DDX10, CDK13, ZFTA, TRIM24, CDK17, RDX, CENPI, MYCBP2, PRIM1, PKNOX1, KIF14, FXR1, KIF25, PJA2, DYRK1A, ECT2, HIVEP2, PDP1, KDM3B, ENO2, ASB6, VAV2, VCPKMT, SLC6A8, KNTC1, IFT22, EPS8, PDLIM5, FAT4, PRKAR1B, PCDH7, MCM3AP, PMAIP1, PARD3, BTRC, UBR5, CXCL1, CDC42BPA, ZNF532, EZR, PDE6D, FANCL, SSX2IP, IP6K2, SMC3, PIK3CA, CXCL8, MAGEB4, DEK, AKAP9, SERTAD2, RABEP2, CCL20, INPP4A, TRRAP, ACVR1, SESN1, ZCCHC14, FGF12, ZNF302, GCLC, LRRFIP2, KAZN, GRK4, PTK2, KCTD2, PTP4A1, ARHGAP35, CDKAL1, MKI67, CLP1, TASOR, NCBP2, NCK2, TBL1X, UROD, RPS6KC1, RSF1, IMP3, TPR, PTPN18, EHMT1, TOX, NRIP1, CSRNP2, HAUS3, TBCC, FARS2, WDR70, COBL, SMIM7, NPY2R, NAGLU, MYO1B, ANAPC10, MEGF9, AKAP17A, TRIO, PAGR1, ALOX15, EDN1, CHAC1, RRM2, ACAP2, PCYT1A, TNS3, TRIM33, ARHGAP32, PSMG2, GADD45A, EPB41L4A, MDFIC, IGF1R, FASTKD1, KIZ, HOXC13, WDCP, DOCK9, ZFYVE16, MLLT3, PDS5A, SENP6, INPP5J, ARHGEF10, NOAZFP, CYP26B1, DOCK10, WWP1, TUT4, SLC25A12, TRAPPC8, PRPSAP2, SAMD4A, RAB28, MACF1, CAND1, MRTFB, MPDZ, NDRG4, NUDT2, PLK2, AMBRA1, CD2AP, TULP4, CSDC2, PRRC2C, ZNF211, TMEM127, TMEM158, NIPBL, DENND4A, ARFIP1, DGKD, DMXL1, HIC2, UTP18, NVL, PLK1, RNF13, FAM13B, WBP1L, RALGAPA1, BMAL1, ADCY9, CHMP6, AGFG1, DUSP4, WAC, SSBP3, ORC5, ZMYM2, DENND5B, FNDC3A, EMC2, ZNF222, HERC2, PDE4D, CNOT6, PPP2R5C, MFN1, EIF1B, UVRAG, TNRC6B, PCGF1, PIK3C2A, PPP1R15A, PANK2, LIMK1, HHEX, ARIH1, DKK1, PPP1R12A, ARHGAP44, DIPK1A, NPAS2, NCOA2, TEAD1, WDR7, H2AJ, CPTP, FAM168A, TOB2, TJP1, ROCK1, PRRC2B, MADD, RNF113A, FOXN3, PRKCA, ZMYM4, TXNRD1, MEF2A, SOS1, STX11, NGLY1, MAP1LC3B, PDHX, GPER1, RBM22, KAT8, ZHX2, PAPPA, SNAPC5, SLC13A3, LRRC40, CPNE6, ASNSD1, EFL1, VPS54, PDE3B, STK24, SEC24A, ATXN1, SLC1A1, KDM4B, SDHAF1, ARHGAP11A, SYNJ2, MPHOSPH9, KAT5, PHF20, NMT1, ZNF23, PEA15, TMEM177, GAPVD1, RSRP1, SRPK2, EIF4E, ANKRD27, PBX1, SH3BP5, KCNK3, PKP4, CD36, CDK19, SETD2, FOXC1, JADE2, BMPR1A, CDK5R1, THADA, RPLP2, WDR44, TTC28, MARCKSL1, PHIP, TDP1, DUSP5, RUNDC3B, JMJD4, THAP3, CAPN7, PDZD2, USP25, THBD, PMM2, NAV2, MEPCE, PBRM1, OSR2, TRPS1, GSE1, CUL2, MGAT5, CEP63, GNAL, LGR4, KAT6B, SFN, INVS, MEIS1, ABCC1, FAM53C, MRTFA, KCNH6, UBR2, SPRY2, GRM1, SWAP70, ARAP2, GSTT1, NFKBIA, SLC25A16, STC2, ERBIN, HS2ST1, SETBP1, USP21, SPATA2, FERMT2, KCTD13, TANC2, PRKACB, SNRNP40, NXF1, GIGYF2, SPAG9, SERPINA10, EVI5, FEM1B, DGCR2, PDE8B, KRIT1, DHX32, LBR, RXRA, POLA2, ITPRID2, MAPK14, PELO, CUL1, PUM2, RAB40B, NPR3, RNF25, KIF20B, SCAND1, EDRF1, SMAP1, ACTR3, PIAS1, AURKA, RAPGEF2, FCHSD2, ARHGEF40, NUMA1, UBE2G1, CCDC90B, ZFP36L2, ENC1, NNAT, DIS3, ASTE1, FOXF2, CCDC88A, FBXL6, RCOR1, TTC27, RTF1, ABCD4, XPO1, RAD51AP1, PTEN, MID1, NKX3-1, PUS3, TXNIP, ANKRD28, TRIP12, MIEF1, UBE2K, AQR, ROR1, LARS2, MINDY3, STAU1, XPO6, SNIP1, VPS13B, SOX9, PCM1, ITSN1, ATP2A2, SEC24D, FRYL, MFF, HEXIM1, DYRK2, HBEGF, CXXC4, ADGRL2, CKAP5, UBE2D2, SNAP25, RAD17, CLINT1, PALLD, BAMBI, KHDRBS3, TMEM100, MAFF, UBE3C, NEK4, DSCAM, WAPL, RFC1, GTF2IRD1, PLD1, RGS2, SCAMP1, PDE10A, VAV3, MEF2C, SSTR3, SLC7A1, MAP4, CD2BP2, PEX14, PSME4, KCNQ1, ORC4, EHD1, CPEB3, RAI2, USP9X, POLR1C, PLEKHF2, JARID2, ACSL3, GAREM1, EPS8L1

Column: CAM4-10-6428-s002.xlsx-Lapatinib-Gene_symbol
Caption: genes that showed altered expression in the presence of drugs were summarized in Table **S1**  Table S1  Click here for additional data file
Genes (131): TUBA1A, SYTL4, ARRB1, BCL6, HILPDA, FZD9, E2F2, TYMS, CDCA3, MAL, PLAAT4, CAPN9, KIF20A, KPNA2, MTSS1, ATP13A5, DTX2, SUSD6, HMGCS2, KLHL24, TRPM4, PIK3IP1, BCAS1, S100A7, ODC1, MT1A, SLC40A1, TXNIP, PTTG1, SOCS2, KREMEN2, SECISBP2L, KIAA0513, KIF2C, MT2A, ACOX2, MUC15, ELAPOR1, CKAP2L, ZCCHC12, H1-2, CCNA2, CYFIP2, TMEM176A, MCM10, NCALD, ATP6V0A4, HMMR, SCNN1A, BNIPL, KIF14, TBATA, CKS2, ACAT2, SACK1D, AOC1, SCGB1D2, CD55, SAT1, CFAP144, RTN2, BHLHE40, GAL, EXOG, SELENOP, NEIL3, CDC45, SLC29A3, FBXO32, SPINK8, PKMYT1, CENPW, GRB7, SCGB2A1, C11orf52, TUBB4B, TM7SF2, ACTA2, NCAPG, PKD1L2, CDKN3, RUMY2, GADD45G, SPRY4, RPS29, PDK4, MUC1, SLC2A10, THRSP, ATP6V1B1, LRRC31, CENPE, GINS2, MUCL1, VSIG2, PHLDA2, SRARP, TMPRSS2, CYP4B1, IFI6, AURKB, PGM5, N4BP2L2, POLE2, CDK1, A2ML1, FXYD3, ABCA1, MAD2L1, TUBA1C, BIRC5, CCNG2, C1orf116, NUPR1, UHRF1, PBK, TUBA3D, NUSAP1, RAD51AP1, PNPLA7, MELK, TCHHL1, SPC25, RRM2, AURKA, HJURP, CCDC28A, ANKRA2, HBP1, RASD2, VIPR1
